Paper: PMC9540503
Gene lists read by software from the paper's tables and supplementary files (Rummagene). Names were converted to human gene symbols, whatever the organism studied; row order is not kept.

Column: CPT-112-699-s002.docx-2-Sample_ID_by_the_provider; CPT-112-699-s002.docx-3-Sample_ID_by_the_provider; CPT-112-699-s002.docx-4-Sample_ID_by_the_provider
Caption: and BD Gentest (San Jose, CA). Ethical approval was covered by the suppliers. Tables **S1**  Table S1–S10  Click here for additional data file
Genes (21): CYP1A2, CYP2A6, CYP2B6, CYP2C18, CYP2C19, CYP2C8, CYP2C9, CYP2D6, CYP2E1, CYP2J2, CYP3A5, CYP3A7, CYP4F2, UGT1A1, UGT1A3, UGT1A6, UGT1A9, UGT2B11, UGT2B15, UGT2B4, UGT2B7

Column: CPT-112-699-s002.docx-5-Sample_ID_by_the_provider; CPT-112-699-s002.docx-6-Sample_ID_by_the_provider; CPT-112-699-s002.docx-7-Sample_ID_by_the_provider
Caption: and BD Gentest (San Jose, CA). Ethical approval was covered by the suppliers. Tables **S1**  Table S1–S10  Click here for additional data file
Genes (16): ABCB11, ABCB4, ABCC3, ABCC4, ABCG2, ATP1A1, SLC10A1, SLC10A2, SLC15A1, SLC22A7, SLC22A9, SLC47A1, SLCO1A2, SLCO1B1, SLCO1B3, SLCO2B1

Column: CPT-112-699-s002.docx-10-Unnamed_0
Caption: and BD Gentest (San Jose, CA). Ethical approval was covered by the suppliers. Tables **S1**  Table S1–S10  Click here for additional data file
Genes (31): ABCB11, ABCC3, ABCG2, CES1, CES2, CYP1A2, CYP2A6, CYP2B6, CYP2C18, CYP2C19, CYP2C8, CYP2C9, CYP2D6, CYP2E1, CYP2J2, CYP3A4, CYP3A5, CYP3A7, FMO3, FMO5, SLC10A1, SLCO1B1, SLCO1B3, SLCO2B1, UGT1A1, UGT1A3, UGT1A6, UGT1A9, UGT2B15, UGT2B4, UGT2B7
